Paper: PMC10776601 (part 38 of 47)
Source: Rummagene, which extracts columns of genes from supplementary tables. Genes are given as human symbols even where the study used another organism, and not in the table's order.

Column: 41598_2024_51427_MOESM2_ESM.xlsx-16_shMfn1_TMZ_Jensen_Enrichr-Unnamed_112
Caption: DMSO and shMfn1 TMZ cells, respectively, detected in three replicates per condition (Supplementary Dataset **S1**)  Supplementary Dataset S1
Genes (43): ALDOC, ANXA1, ANXA5, AP2B1, ARF1, C1QBP, CA6, COPZ1, CTSD, DBNL, EEF1D, EPN2, FAT1, FLNA, FLNB, GRN, GSTP1, HK1, HNRNPC, IDE, LCP1, MAPK1, MET, NAPG, NUDC, PGAM1, PLIN3, PPT1, PRPS2, PSMA1, PSMB2, PSMC4, PYGB, RAB10, RPL10, RPLP1, SF3B2, SF3B3, SF3B4, SIAE, SRI, TPT1, YKT6

Column: 41598_2024_51427_MOESM2_ESM.xlsx-16_shMfn1_TMZ_Jensen_Enrichr-Unnamed_113
Caption: DMSO and shMfn1 TMZ cells, respectively, detected in three replicates per condition (Supplementary Dataset **S1**)  Supplementary Dataset S1
Genes (43): AKR1A1, ANXA1, ANXA5, APEX1, ARF1, ATP1A1, CTSB, DNM1, DUSP3, EEF1D, EIF4E, FLNB, FLNC, GNAI2, GSTP1, HNRNPD, HSPA1A, LCP1, LGMN, MAPK1, MAPRE1, MARCKS, MDH1, NME1, PAFAH1B2, PHGDH, PLIN3, PPT1, PRPF19, PSMB3, RAB11B, RAB7A, RBM3, RPL10, RPL12, RPL18, RPLP0, SF3B2, SF3B3, TIMP2, TINAGL1, TPD52L2, TPI1

Column: 41598_2024_51427_MOESM2_ESM.xlsx-16_shMfn1_TMZ_Jensen_Enrichr-Unnamed_114
Caption: DMSO and shMfn1 TMZ cells, respectively, detected in three replicates per condition (Supplementary Dataset **S1**)  Supplementary Dataset S1
Genes (42): AHNAK, ANXA1, ANXA4, AP2A2, APEX1, ARCN1, CA6, CACYBP, CD44, CLTC, DNM2, EPN2, GPI, GPNMB, GPS1, GSS, HEXB, HNRNPD, HSP90AA1, HYOU1, MAPK3, MCM3, MFGE8, MYH9, NAPA, PCNA, PDCD6IP, PDLIM5, PPP1R7, PSMC1, RAB10, ROCK2, RPL10, RPL12, RPL15, SMPDL3A, THBS1, TIMP1, TINAGL1, TYRP1, UCHL1, YKT6

Column: 41598_2024_51427_MOESM2_ESM.xlsx-16_shMfn1_TMZ_Jensen_Enrichr-Unnamed_115
Caption: DMSO and shMfn1 TMZ cells, respectively, detected in three replicates per condition (Supplementary Dataset **S1**)  Supplementary Dataset S1
Genes (43): ACTL6A, ALDOA, ANXA2, ARHGAP1, CASP8, CCT8, CD9, CTPS1, DNM2, GALNS, GNAI2, GPS1, GSR, GSTP1, GUSB, HADHB, HEXB, HYOU1, MANBA, MGAT5, MTPN, MYH9, NUCB1, PAFAH1B2, PPP3CA, PPT2, PSMB6, PYGB, QSOX1, ROCK2, RPL12, RPL13, RPLP1, SF3B1, SF3B3, SNCA, SRI, STX12, TKT, TPI1, UCHL3, WASF2, YKT6

Column: 41598_2024_51427_MOESM2_ESM.xlsx-16_shMfn1_TMZ_Jensen_Enrichr-Unnamed_116
Caption: DMSO and shMfn1 TMZ cells, respectively, detected in three replicates per condition (Supplementary Dataset **S1**)  Supplementary Dataset S1
Genes (42): AHNAK, ALDOA, ALDOC, ANXA4, ANXA5, ARCN1, ARF1, ARPC1B, CDC42, CIAPIN1, CLTB, COPZ1, CTNNB1, DBNL, DCT, EIF4B, FLNB, GALC, GPC1, GPS1, HNRNPC, MAPRE1, MVP, NEO1, NPM1, PAFAH1B1, PPT2, PSMB7, PTGR2, PTS, RAB1A, RAP2B, RPL11, RPL12, RPLP1, RPS2, SDF2, SF3A1, SNCA, SYNCRIP, TIMP2, YWHAZ

Column: 41598_2024_51427_MOESM2_ESM.xlsx-16_shMfn1_TMZ_Jensen_Enrichr-Unnamed_117
Caption: DMSO and shMfn1 TMZ cells, respectively, detected in three replicates per condition (Supplementary Dataset **S1**)  Supplementary Dataset S1
Genes (40): ACTL6A, ACTR1A, AGA, ANGPT2, ANXA1, APRT, ARPC1B, CANT1, CANX, CKAP5, COPZ1, CTSD, CTTN, GLB1, GPNMB, GSN, GSTP1, HNRNPC, LCP1, LGMN, LMAN2, MDH2, MET, MVP, P4HB, PDCD6, PDLIM5, PFAS, PLEC, PSMB4, PSMC5, RPL11, RPLP0, RPS27L, SDF4, SORT1, SRM, SRRT, TIMP1, TINAGL1

Column: 41598_2024_51427_MOESM2_ESM.xlsx-16_shMfn1_TMZ_Jensen_Enrichr-Unnamed_118
Caption: DMSO and shMfn1 TMZ cells, respectively, detected in three replicates per condition (Supplementary Dataset **S1**)  Supplementary Dataset S1
Genes (41): AACS, AGRN, AHNAK, ANXA5, AP2S1, ASS1, ATP6AP1, CLIC1, CSE1L, DCT, DDB1, DNM1, GAPDH, GPI, GUSB, HEXA, HEXB, HINT1, HSPD1, LAMA4, LGMN, MAPRE1, MCM2, MDH1, MLANA, PSMA7, PSMB3, PSMB6, PSMC6, RAB1A, RPL11, RPLP0, SERPINB6, SH3BGRL3, SIAE, SORT1, SRSF1, TCP1, TXNRD1, YKT6, YWHAZ

Column: 41598_2024_51427_MOESM2_ESM.xlsx-16_shMfn1_TMZ_Jensen_Enrichr-Unnamed_119
Caption: DMSO and shMfn1 TMZ cells, respectively, detected in three replicates per condition (Supplementary Dataset **S1**)  Supplementary Dataset S1
Genes (40): ACTR1B, AHNAK, ANXA2, ATIC, ATP6V1B2, CD44, CLTC, COPZ1, CRIP2, CTSD, DDB1, DYNC1I2, EPN2, ERAP1, GANAB, GAPDH, GPC1, GPI, HEXA, MDH2, PPP1CA, PRKG1, PROS1, PSMA5, PSMB1, PSMB6, PSMB7, PSMC3, PYGB, RAB1B, RAC1, RPL18, RPL36A, RPLP1, RPS27L, RPS3, SRSF1, TSN, TXNL1, WASF2

Column: 41598_2024_51427_MOESM2_ESM.xlsx-16_shMfn1_TMZ_Jensen_Enrichr-Unnamed_120
Caption: DMSO and shMfn1 TMZ cells, respectively, detected in three replicates per condition (Supplementary Dataset **S1**)  Supplementary Dataset S1
Genes (38): ACTR3, ARF1, ARPC1A, ARPC1B, CAPG, CLIC1, CLTC, CSTB, CTNNA1, CTSB, DNM2, FABP5, FLNA, GAA, GSR, GSS, IMPA1, LMAN2, PLEC, PLIN3, PLOD1, PSMA5, PSMA6, PSMB4, PSMB7, PYGB, RANBP1, RHOA, RPL36A, RPS27L, SERPINB6, SLC3A2, SMPDL3A, SOD1, TYRP1, UGP2, XPO1, YKT6

Column: 41598_2024_51427_MOESM2_ESM.xlsx-16_shMfn1_TMZ_Jensen_Enrichr-Unnamed_121
Caption: DMSO and shMfn1 TMZ cells, respectively, detected in three replicates per condition (Supplementary Dataset **S1**)  Supplementary Dataset S1
Genes (41): ACTR2, ADRM1, ALDOA, AP2S1, ARCN1, ARF1, ARHGAP1, ARPC1A, CANT1, CDC42, CLIC1, CST6, CTSB, DCT, DDB1, DNM2, ENG, FLNB, HSP90AA1, PAFAH1B2, PARK7, PSMA1, PSMA6, PSMA7, PSMB4, PSMB5, PSMC4, PTPN11, RAB11B, RAB7A, RHOA, RPL13, RPLP0, RPS27L, RPS3, SF3B1, SLC3A2, SORBS1, TIMP1, TINAGL1, VPS4A

Column: 41598_2024_51427_MOESM2_ESM.xlsx-16_shMfn1_TMZ_Jensen_Enrichr-Unnamed_122
Caption: DMSO and shMfn1 TMZ cells, respectively, detected in three replicates per condition (Supplementary Dataset **S1**)  Supplementary Dataset S1
Genes (40): ADSL, AGA, ANXA1, APEH, ARHGAP1, ATP1A1, CANX, CCT3, CDC42, DCTN2, DLD, DNM2, FKBP1A, FLNB, GNAI2, HEXA, HEXB, HSD17B4, HSP90AA1, KTN1, NAPA, NUDC, OAF, PAFAH1B1, PDXK, PPM1F, PSMA3, PSMA5, PSMB2, PSMB5, PSMC1, RPS15A, RPS3, SF3A1, SNX12, SOD2, SORBS1, TINAGL1, TUBB2A, YKT6

Column: 41598_2024_51427_MOESM2_ESM.xlsx-16_shMfn1_TMZ_Jensen_Enrichr-Unnamed_123
Caption: DMSO and shMfn1 TMZ cells, respectively, detected in three replicates per condition (Supplementary Dataset **S1**)  Supplementary Dataset S1
Genes (38): ABI1, AGT, ANXA1, ATOX1, CCT2, CLTC, CTNNA1, DBNL, DCTN3, DUSP3, FLNC, GSTP1, HEXB, LDLR, MCM2, MDH2, NAPG, PKM, PSMA4, PSMA6, PSMB3, PSMB6, PSMC2, PSMC5, PUF60, PYGM, RAB11B, RAB7A, RAP2B, RPL10A, RPLP1, RPS15A, RPS2, SNX12, SRI, STX12, TCP1, TPI1

Column: 41598_2024_51427_MOESM2_ESM.xlsx-16_shMfn1_TMZ_Jensen_Enrichr-Unnamed_124
Caption: DMSO and shMfn1 TMZ cells, respectively, detected in three replicates per condition (Supplementary Dataset **S1**)  Supplementary Dataset S1
Genes (39): AHNAK, ANXA1, ANXA2, ARPC1A, ARPC1B, ATP6AP1, ATP6V1B2, ATXN10, CDC42, CRIP2, CTTN, DBNL, DYNC1I2, GNAI2, GSS, IPO7, MAPK1, NAPG, NPC2, PFAS, PKLR, PPP1CA, PPP1R7, PSMA1, PSMA3, PSMB2, PSMB7, PSMC6, PUF60, PYGM, RAB10, RPLP1, RPS2, SERBP1, SORT1, STRAP, STX12, THBS1, U2AF2

Column: 41598_2024_51427_MOESM2_ESM.xlsx-16_shMfn1_TMZ_Jensen_Enrichr-Unnamed_125
Caption: DMSO and shMfn1 TMZ cells, respectively, detected in three replicates per condition (Supplementary Dataset **S1**)  Supplementary Dataset S1
Genes (41): ABI1, AGA, ALDOC, ANXA1, ANXA2, ANXA5, ARCN1, ARHGAP1, ARPC1B, ATIC, ATP6V1B2, CSTB, EEF1D, GLRX3, GSR, HSPD1, IPO5, LIMA1, MDH1, NCALD, OAF, PDLIM1, PDLIM5, PFAS, PLIN3, PSMA4, PSMB1, PSMB3, PSMB4, PSMC3, PSMC5, RAB1A, RAB1B, RPLP0, RPS3, SOD1, STRN3, TPI1, U2AF2, VAPA, VIM

Column: 41598_2024_51427_MOESM2_ESM.xlsx-16_shMfn1_TMZ_Jensen_Enrichr-Unnamed_126
Caption: DMSO and shMfn1 TMZ cells, respectively, detected in three replicates per condition (Supplementary Dataset **S1**)  Supplementary Dataset S1
Genes (37): AKR1A1, ALDOA, ANXA2, ANXA4, AP2B1, ATIC, ATP6AP2, CAPZA1, CDC42, CSRP1, DCTN2, FLNA, GANAB, HEXA, KTN1, LIMA1, MARCKS, MDH2, PLIN3, PPP1CB, PSMA1, PSMB1, PSMB5, PSMC4, PSMC6, RPL13, RPLP0, RPS3, SELENBP1, SIAE, SNX12, TCP1, TKT, TYRP1, USP14, YKT6, ZYX

Column: 41598_2024_51427_MOESM2_ESM.xlsx-16_shMfn1_TMZ_Jensen_Enrichr-Unnamed_127
Caption: DMSO and shMfn1 TMZ cells, respectively, detected in three replicates per condition (Supplementary Dataset **S1**)  Supplementary Dataset S1
Genes (37): ACTL6A, AGRN, AHCY, ANXA5, AP2S1, APEX1, CLTB, CLTC, CSRP1, CST3, DCTN3, DCXR, DLD, FABP5, FLNA, GLOD4, GSR, HEXA, IMPA1, LDLR, MAPRE1, MYH9, NRAS, NRDC, OAF, PLIN3, PSMC5, PSMC6, PUF60, RPL13, RPL15, RPL18, RPS15A, SELENBP1, SORBS1, SORD, VPS4A

Column: 41598_2024_51427_MOESM2_ESM.xlsx-16_shMfn1_TMZ_Jensen_Enrichr-Unnamed_128
Caption: DMSO and shMfn1 TMZ cells, respectively, detected in three replicates per condition (Supplementary Dataset **S1**)  Supplementary Dataset S1
Genes (38): ANXA5, ARCN1, ARPC1A, CACYBP, CD9, CLTC, COPZ1, CRIP2, CTNNA1, CTNNB1, DLD, FABP5, FLNB, HSD17B4, HSPE1, IMPA1, LIMA1, MAPK3, MLANA, NRAS, PDCD6, PSMB2, PSMC1, PSMC6, PYGM, RAB1B, RAB7A, RPL15, RPS2, RPS3, RUVBL2, SERBP1, SMPD1, SORD, TCP1, TKT, YKT6, YWHAZ

Column: 41598_2024_51427_MOESM2_ESM.xlsx-16_shMfn1_TMZ_Jensen_Enrichr-Unnamed_129
Caption: DMSO and shMfn1 TMZ cells, respectively, detected in three replicates per condition (Supplementary Dataset **S1**)  Supplementary Dataset S1
Genes (40): ABI1, AGA, ALDOA, ANXA6, ARHGAP1, ARPC1A, ATP1A1, BAX, CACYBP, CD9, CFL2, COPZ1, CSE1L, CTNNB1, DLD, DYNLL1, FLNA, FLNC, GART, GPNMB, GSR, KTN1, MDH1, MGAT5, NAPA, NUCB1, PFAS, PLIN3, PSMB3, PSMB4, PSMC3, RHOA, RPL18, RPS2, SERPINB6, SMPD1, SOD1, STRN3, STX12, TYRP1

Column: 41598_2024_51427_MOESM2_ESM.xlsx-16_shMfn1_TMZ_Jensen_Enrichr-Unnamed_130
Caption: DMSO and shMfn1 TMZ cells, respectively, detected in three replicates per condition (Supplementary Dataset **S1**)  Supplementary Dataset S1
Genes (40): ADRM1, ANXA6, ARHGAP1, ATIC, CAPG, CDC42, CIAPIN1, CTNNB1, DDB1, DNM2, DYNLL1, DYNLL2, FKBP1A, FLNB, GART, LMAN2, MAPRE1, MDH2, MLANA, NAPG, PAFAH1B2, PARK7, PDLIM5, PFKL, PSMB1, PSMB5, PSMC4, RAB1A, RPL13, RPL18, RPS27A, RUVBL1, SERPINB6, SIAE, SNX12, STUB1, STX12, TIMP2, TKT, ZYX

Column: 41598_2024_51427_MOESM2_ESM.xlsx-16_shMfn1_TMZ_Jensen_Enrichr-Unnamed_131
Caption: DMSO and shMfn1 TMZ cells, respectively, detected in three replicates per condition (Supplementary Dataset **S1**)  Supplementary Dataset S1
Genes (40): ACTBL2, AP2B1, AP2S1, APEH, APEX1, ATXN10, CCL5, COPZ1, CSRP1, CTNNB1, DDB1, DLD, ENG, ERP44, GAPDH, GMDS, GSS, HNRNPA1, KPNA4, LMNA, NCALD, NPC2, PAFAH1B2, PDCD6, PYGM, RAB1A, RANGAP1, RPL15, RPL18, RPS2, RPS27A, SELENBP1, SH3BGRL3, SLC3A2, SNX12, STUB1, TIMP2, TPT1, USP14, WASF2

Column: 41598_2024_51427_MOESM2_ESM.xlsx-16_shMfn1_TMZ_Jensen_Enrichr-Unnamed_132
Caption: DMSO and shMfn1 TMZ cells, respectively, detected in three replicates per condition (Supplementary Dataset **S1**)  Supplementary Dataset S1
Genes (41): ABI1, AHCY, ANGPTL2, ASAH1, ATP1A1, ATXN10, CANX, CD44, CSE1L, DYNC1I2, DYNLL2, EIF3E, EIF4B, GART, GNAI2, GSR, HNRNPA1, HSPA1A, IMPA1, KPNA2, KTN1, LIMA1, LMNA, NUCB1, PAFAH1B1, PFAS, PSMA5, PSMB3, PSMC1, PYGM, RPL10A, RPL15, RPS2, RPS27A, RPS3, SF3B1, SH3BGRL3, SUGT1, TIMP1, UCHL5, YKT6

Column: 41598_2024_51427_MOESM2_ESM.xlsx-16_shMfn1_TMZ_Jensen_Enrichr-Unnamed_133
Caption: DMSO and shMfn1 TMZ cells, respectively, detected in three replicates per condition (Supplementary Dataset **S1**)  Supplementary Dataset S1
Genes (38): ABI1, AGRN, AHNAK, ARCN1, ATIC, BZW2, CCT8, DNAJC9, EIF4E, ENG, GAPDH, GBP2, HSPD1, KPNA3, LYPLA2, MDH2, NAA15, NUCB1, PAFAH1B1, PAFAH1B2, PFAS, PPP1R7, PROS1, PSMA6, PSMB4, RAB1B, RAN, RHOA, RPS27A, SERPINB6, SF3B1, SMPD1, SPP1, STX12, SUGT1, THBS1, TIMP1, ZYX

Column: 41598_2024_51427_MOESM2_ESM.xlsx-16_shMfn1_TMZ_Jensen_Enrichr-Unnamed_134
Caption: DMSO and shMfn1 TMZ cells, respectively, detected in three replicates per condition (Supplementary Dataset **S1**)  Supplementary Dataset S1
Genes (39): AGRN, ANXA6, ATIC, CIAPIN1, CSRP1, CSTB, CUL4B, DCPS, DDB1, DNM1, DUSP3, EIF4E, ENG, FLNA, GANAB, GPC1, IPO7, KTN1, LCP1, LYPLA2, MET, NCALD, NUCB1, PAFAH1B1, PDLIM5, PFKM, PFKP, PLOD1, PSMA3, PSMB1, RPL18, RPS2, SF3A1, SF3B4, SORT1, TPD52, TYRP1, YKT6, ZYX

Column: 41598_2024_51427_MOESM2_ESM.xlsx-16_shMfn1_TMZ_Jensen_Enrichr-Unnamed_135
Caption: DMSO and shMfn1 TMZ cells, respectively, detected in three replicates per condition (Supplementary Dataset **S1**)  Supplementary Dataset S1
Genes (38): ANXA1, AP2S1, CAPG, CD44, CD9, CSRP1, CTNNB1, CUL4B, DCPS, DUSP3, EIF4B, ENG, ERAP1, FH, FLNA, GSN, HSPA1A, HSPD1, IMPA1, IPO5, LDLR, MAPK1, MFGE8, NME1, PARK7, PDCD6, PFKP, PLEC, PSMA4, PSMA5, PSMB5, PSMC5, RPS27A, SF3B2, TIMP2, USP5, VPS4A, YKT6

Column: 41598_2024_51427_MOESM2_ESM.xlsx-16_shMfn1_TMZ_Jensen_Enrichr-Unnamed_136
Caption: DMSO and shMfn1 TMZ cells, respectively, detected in three replicates per condition (Supplementary Dataset **S1**)  Supplementary Dataset S1
Genes (35): ANXA1, APEH, CDC42, CNPY3, COPG2, CRELD2, CSE1L, CTNNA1, CTNNB1, DNM2, EIF4B, FLNC, GSR, IMPA1, LDLR, MDH1, PCNA, PDXK, PLEC, PPP1CB, PRCP, PSMA1, PSMA6, PSMB3, PSMC6, RPL13, SF3B1, SF3B2, SF3B4, SH3BGRL3, SLC3A2, SMPD1, SNCA, TPI1, WASF2

Column: 41598_2024_51427_MOESM2_ESM.xlsx-16_shMfn1_TMZ_Jensen_Enrichr-Unnamed_137
Caption: DMSO and shMfn1 TMZ cells, respectively, detected in three replicates per condition (Supplementary Dataset **S1**)  Supplementary Dataset S1
Genes (34): ABCF1, ADRM1, AHCY, AHNAK, ALDOA, ANXA2, ANXA6, ATP1A1, COPG1, CYB5A, DCPS, ENAH, ENG, FH, GANAB, IPO9, MAPK1, MDH2, OAF, P4HB, PGD, PPP1R7, PRELP, PROS1, PSMA3, PSMC3, RANBP1, RPL10A, SF3B1, SMPD1, SNCA, SRRT, TIMP1, TPI1

Column: 41598_2024_51427_MOESM2_ESM.xlsx-16_shMfn1_TMZ_Jensen_Enrichr-Unnamed_138
Caption: DMSO and shMfn1 TMZ cells, respectively, detected in three replicates per condition (Supplementary Dataset **S1**)  Supplementary Dataset S1
Genes (34): ABCF1, AGRN, ANXA2, ANXA6, ATP1A1, BZW2, CCT4, CRIP2, DCTN2, FABP5, FLNA, FLNB, GPNMB, GSS, GSTO1, ILF2, LYPLA2, MAPK3, PFKM, PKM, PLOD1, PSMA4, RAB7A, RPL10, RPS27A, RUVBL2, SF3A1, SF3B2, SMPDL3A, SORBS1, SORT1, TCP1, THBS1, TIMP2

Column: 41598_2024_51427_MOESM2_ESM.xlsx-16_shMfn1_TMZ_Jensen_Enrichr-Unnamed_139
Caption: DMSO and shMfn1 TMZ cells, respectively, detected in three replicates per condition (Supplementary Dataset **S1**)  Supplementary Dataset S1
Genes (35): ACLY, AHNAK, AP2B1, ARCN1, ATOX1, CBR3, CCT8, CFL2, CSF1, CTTN, DCTN1, DUSP3, ENG, FRRS1, GNAI2, GSN, GSTO1, GSTP1, HNRNPA3, IPO7, KTN1, LDLR, MLANA, NAPG, NCALD, NPM1, PARK7, PGAM1, PLIN3, PSMA1, PSMC4, RPL13, SF3A1, SH3BGRL3, TIMP2

Column: 41598_2024_51427_MOESM2_ESM.xlsx-16_shMfn1_TMZ_Jensen_Enrichr-Unnamed_140
Caption: DMSO and shMfn1 TMZ cells, respectively, detected in three replicates per condition (Supplementary Dataset **S1**)  Supplementary Dataset S1
Genes (32): AGA, ANXA1, ANXA4, APEH, ASS1, CANX, CD81, CTTN, GSN, GSTP1, HNRNPA3, HSPA1L, HSPD1, ILF3, IPO5, KTN1, LAMA5, LMAN2, MAPK1, MAPK3, NPM1, PGAM1, PPP1CA, PSMB6, PSMC1, RPL10, RPL12, RUVBL1, SH3BGRL3, SRRT, TIMP1, TKT

Column: 41598_2024_51427_MOESM2_ESM.xlsx-16_shMfn1_TMZ_Jensen_Enrichr-Unnamed_141
Caption: DMSO and shMfn1 TMZ cells, respectively, detected in three replicates per condition (Supplementary Dataset **S1**)  Supplementary Dataset S1
Genes (32): ANGPT2, ANXA4, ANXA5, AP2S1, ARCN1, ATP6V1B2, CDC42, CSTB, DLD, FLNB, GPS1, GSTP1, KPNA2, LYPLA2, MVP, NPM1, NUCLEOLIN, PDCD6, PDLIM5, PPP1CB, PSMA2, PSMC2, PSMC5, PTGES3, PURB, RAB11B, RPL10A, SF3A1, SNCA, TIMP1, TPI1, TYRP1

Column: 41598_2024_51427_MOESM2_ESM.xlsx-16_shMfn1_TMZ_Jensen_Enrichr-Unnamed_142
Caption: DMSO and shMfn1 TMZ cells, respectively, detected in three replicates per condition (Supplementary Dataset **S1**)  Supplementary Dataset S1
Genes (35): AGA, ANXA2, ANXA5, BZW1, CANX, CRMP1, CST3, CTNNA1, CYB5A, DUSP3, DYNLL1, ERP29, GANAB, GART, GRN, GSR, KPNA3, LYPLA2, MARCKS, MYH9, NQO2, NRDC, NUDT21, PROS1, PSMB7, PSMC6, PTGES3, RAB10, RAB11B, RPL12, RPL18, RPL35A, SERBP1, SLC3A2, SRRT

Column: 41598_2024_51427_MOESM2_ESM.xlsx-16_shMfn1_TMZ_Jensen_Enrichr-Unnamed_143
Caption: DMSO and shMfn1 TMZ cells, respectively, detected in three replicates per condition (Supplementary Dataset **S1**)  Supplementary Dataset S1
Genes (35): ABI1, ANXA1, ASAH1, ATP1A1, CCT5, CLSTN1, DUSP3, DYNLL1, FKBP1A, FKBP9, GPC1, GPNMB, GPS1, GSTO1, HNRNPAB, HSPA1L, IPO7, LCP1, PAFAH1B2, PDLIM5, PSMB5, PSMB6, PSMC3, PSMC5, PSMC6, PTGR2, PTS, RPL35A, RPS27A, RUVBL2, SOD2, SORT1, TCP1, TPD52, VAPA

Column: 41598_2024_51427_MOESM2_ESM.xlsx-16_shMfn1_TMZ_Jensen_Enrichr-Unnamed_144
Caption: DMSO and shMfn1 TMZ cells, respectively, detected in three replicates per condition (Supplementary Dataset **S1**)  Supplementary Dataset S1
Genes (35): ANXA1, AP2B1, AP2S1, CFL2, EIF3M, FABP5, FKBP4, GLOD4, GSTP1, HNRNPAB, HSPD1, IPO5, MAP2K1, MAPK3, MAPRE1, MDH2, MLANA, PAFAH1B1, PGAM1, PLOD3, PSMA7, PSMB2, PSMB7, PSMC4, PSMC6, PTGR2, RAB10, RPL18, SERPINB6, SRRT, STRAP, TPI1, TUBB4B, YKT6, ZYX

Column: 41598_2024_51427_MOESM2_ESM.xlsx-16_shMfn1_TMZ_Jensen_Enrichr-Unnamed_145
Caption: DMSO and shMfn1 TMZ cells, respectively, detected in three replicates per condition (Supplementary Dataset **S1**)  Supplementary Dataset S1
Genes (33): AGT, ANXA2, ANXA4, APEX1, CAPZA1, CCT5, CD9, CDC42, DDB1, DLD, DYNC1H1, EIF3M, ENG, KPNB1, LDLR, LMAN2, MAPK1, NUCB1, PLOD2, PPP1CB, PPP1R7, PRELP, PSMB4, PSMB6, PSMC3, PTGES3, PTS, RPS7, RUVBL1, SERPINB6, SORBS1, TPI1, VAPA

Column: 41598_2024_51427_MOESM2_ESM.xlsx-16_shMfn1_TMZ_Jensen_Enrichr-Unnamed_146
Caption: DMSO and shMfn1 TMZ cells, respectively, detected in three replicates per condition (Supplementary Dataset **S1**)  Supplementary Dataset S1
Genes (35): AGA, AGRN, ANXA2, ANXA5, AP2S1, ASS1, CCT4, CD44, CDC42, CST6, CTNNB1, DDB1, EIF3L, GSTO1, IMPDH2, IPO9, LAMP2, LMNA, MAPK3, MARCKSL1, PAFAH1B1, PLOD1, PSMA5, PSMB5, PSMB7, PSMC1, PSMC3, PSMC4, SERBP1, SF3B4, SNRPA, SOD1, SORBS1, SPP1, USP5

Column: 41598_2024_51427_MOESM2_ESM.xlsx-16_shMfn1_TMZ_Jensen_Enrichr-Unnamed_147
Caption: DMSO and shMfn1 TMZ cells, respectively, detected in three replicates per condition (Supplementary Dataset **S1**)  Supplementary Dataset S1
Genes (33): ABI1, APEX1, ARCN1, ARL3, CD9, CTNNA1, DYNC1H1, DYNLL1, EIF3L, FH, GALC, GSTO1, HADHB, KPNA4, MAPK9, NPM1, NRDC, NUCB1, PAFAH1B1, PARK7, PDCD6, PGAM1, PPP1CA, PSMA5, PSMB2, PSMB4, RAB7A, RPL13, RPS27A, RPS8, SNCA, STUB1, THBS1

Column: 41598_2024_51427_MOESM2_ESM.xlsx-16_shMfn1_TMZ_Jensen_Enrichr-Unnamed_148
Caption: DMSO and shMfn1 TMZ cells, respectively, detected in three replicates per condition (Supplementary Dataset **S1**)  Supplementary Dataset S1
Genes (35): ANXA4, APEX1, ATXN10, CCT8, CIAPIN1, CSE1L, EIF3I, ENG, GLO1, GPNMB, GRN, GSN, HADHB, HNRNPA2B1, HSPD1, KPNA2, LAMP1, MAPK1, MARCKSL1, NAPA, NUCB1, NUDT21, PGAM1, PSMA6, PSMB3, PSMB5, PSMC1, PTGR2, RAB11B, RPS27A, RPS6, RUVBL2, SIAE, SORT1, ZYX

Column: 41598_2024_51427_MOESM2_ESM.xlsx-16_shMfn1_TMZ_Jensen_Enrichr-Unnamed_149
Caption: DMSO and shMfn1 TMZ cells, respectively, detected in three replicates per condition (Supplementary Dataset **S1**)  Supplementary Dataset S1
Genes (33): AGA, ANXA4, ANXA5, BAX, CCL5, CCT8, CD9, CDH2, CFL2, CNPY3, COPZ1, CTNNB1, CUL1, EIF3I, KPNA3, MDH1, MTPN, NAP1L1, NAPA, NPM1, PDCD6, PPP1R7, PROS1, PSMA3, PSMA6, PSMB2, PSMC2, PSMC5, RAB10, SELENBP1, SF3B2, SUGT1, YKT6

Column: 41598_2024_51427_MOESM2_ESM.xlsx-16_shMfn1_TMZ_Jensen_Enrichr-Unnamed_150
Caption: DMSO and shMfn1 TMZ cells, respectively, detected in three replicates per condition (Supplementary Dataset **S1**)  Supplementary Dataset S1
Genes (34): ABI1, AGRN, AHCY, AHNAK, ANXA5, AP2B1, CFL1, COPG2, CSE1L, CST3, CTNNB1, DYNC1I2, DYNLL1, EIF3E, GPC1, GSN, GSS, HNRNPA2B1, IMPDH2, LDLR, MRI1, PARK7, PGD, PSMA3, PSMA4, PSMB1, PSMB3, PSMC2, PSMC6, RPL18, RUVBL1, SERPINB6, SIAE, TPD52

Column: 41598_2024_51427_MOESM2_ESM.xlsx-16_shMfn1_TMZ_Jensen_Enrichr-Unnamed_151
Caption: DMSO and shMfn1 TMZ cells, respectively, detected in three replicates per condition (Supplementary Dataset **S1**)  Supplementary Dataset S1
Genes (35): ACAT2, APEH, ARCN1, ATXN2L, CCT4, CCT7, CD9, COPG1, CSF1, CUL4B, DCTN2, DDB1, DRG1, DYNLL1, FLNA, HDGF, HNRNPA2B1, KPNA4, LAMP2, MDH1, PFKP, PPP1R7, PROS1, PSMA4, PSMC3, PTGR2, RPL10, RPL18, SH3BGRL, SPP1, STX12, TUBB2A, TXNRD1, USP5, WASF2

Column: 41598_2024_51427_MOESM2_ESM.xlsx-16_shMfn1_TMZ_Jensen_Enrichr-Unnamed_152
Caption: DMSO and shMfn1 TMZ cells, respectively, detected in three replicates per condition (Supplementary Dataset **S1**)  Supplementary Dataset S1
Genes (33): ACLY, CAPN2, CCT5, CNPY3, CTNNA1, CTNNB1, DNPEP, DRG1, EIF3G, FABP5, FH, GSS, GSTP1, HSP90B1, KPNA2, MAPK3, P4HB, PARK7, PLOD1, PSMA1, PSMA5, PSMB1, PTGR2, PTPN11, RAN, RPL10A, RPL13, SERPINB6, SF3B1, SNCA, SOD1, SRI, TUBB2A

Column: 41598_2024_51427_MOESM2_ESM.xlsx-16_shMfn1_TMZ_Jensen_Enrichr-Unnamed_153
Caption: DMSO and shMfn1 TMZ cells, respectively, detected in three replicates per condition (Supplementary Dataset **S1**)  Supplementary Dataset S1
Genes (32): BAG6, BAX, BZW2, CCL5, CCT4, DCPS, DDB1, EIF3G, EIF3H, ENPP2, FKBP4, FLNA, FLNB, GNAI2, HADHB, HSPA1A, KPNA3, NAP1L1, PARK7, PCNA, PGD, PSMA1, PSMA2, PSMC4, RAB11B, RPL10A, RPL12, SERPINB6, SNCA, SORT1, TXNRD1, VIM

Column: 41598_2024_51427_MOESM2_ESM.xlsx-16_shMfn1_TMZ_Jensen_Enrichr-Unnamed_154
Caption: DMSO and shMfn1 TMZ cells, respectively, detected in three replicates per condition (Supplementary Dataset **S1**)  Supplementary Dataset S1
Genes (32): APEH, APEX1, BCL2L13, CCT5, COPG2, CREG1, DDB1, EIF3E, EIF3H, FKBP3, FLNC, GPS1, GSTP1, HSPA1A, ILF2, IPO7, MAPK1, NAP1L1, OAF, PPP1CB, PSMA2, PSMA5, PSMA6, PTPN11, RAB10, RPL13, SIRPA, SNCA, SORBS1, SORT1, STRN3, TPD52

Column: 41598_2024_51427_MOESM2_ESM.xlsx-16_shMfn1_TMZ_Jensen_Enrichr-Unnamed_155
Caption: DMSO and shMfn1 TMZ cells, respectively, detected in three replicates per condition (Supplementary Dataset **S1**)  Supplementary Dataset S1
Genes (31): ACLY, AP2B1, CCT4, CD9, CDC42, CDH2, COPG1, DNAJA1, EIF3E, EIF3F, FLNB, FLNC, GPC1, GPS1, HADHB, IPO5, KPNB1, MAPK3, NAGA, NAP1L1, NRCAM, OAF, PSMA3, PSMA5, PSMC1, RPL10A, RPS2, SRRT, STIP1, TCP1, USP5

Column: 41598_2024_51427_MOESM2_ESM.xlsx-16_shMfn1_TMZ_Jensen_Enrichr-Unnamed_156
Caption: DMSO and shMfn1 TMZ cells, respectively, detected in three replicates per condition (Supplementary Dataset **S1**)  Supplementary Dataset S1
Genes (30): AGA, ANGPTL2, AP2B1, ARCN1, BZW2, CAPG, CBR3, CST3, EIF3C, EIF3F, ENPP5, ESD, FLNC, HADHB, ILF3, LMAN2, NPM1, NUCB1, PFKL, PPP1CB, PSMA4, PSMA6, PSMB6, PSMC2, RUVBL2, SNRPA, SORBS1, STX7, TCP1, YKT6

Column: 41598_2024_51427_MOESM2_ESM.xlsx-16_shMfn1_TMZ_Jensen_Enrichr-Unnamed_157
Caption: DMSO and shMfn1 TMZ cells, respectively, detected in three replicates per condition (Supplementary Dataset **S1**)  Supplementary Dataset S1
Genes (30): ANGPTL2, AP2M1, ASS1, BZW1, CNPY3, COPG2, DNAJA1, EIF3C, EIF3D, GSN, HNRNPA2B1, IPO9, LDLR, MARCKS, NUCLEOLIN, PSAP, PSMA3, PSMA6, PSMA7, PSMB7, PURA, RPS2, RUVBL1, SIAE, SOD1, SPP1, TKT, TSNAX, TUBB2A, TXNDC9

Column: 41598_2024_51427_MOESM2_ESM.xlsx-16_shMfn1_TMZ_Jensen_Enrichr-Unnamed_158
Caption: DMSO and shMfn1 TMZ cells, respectively, detected in three replicates per condition (Supplementary Dataset **S1**)  Supplementary Dataset S1
Genes (30): AGA, ARL3, CA14, CKB, EIF3A, EIF3D, EIF3L, ERP29, GART, IGFBP7, IPO7, LAMP2, MAPK3, NAPG, NPM1, P4HB, PFKL, PGD, PSMA1, PSMA3, PSMA4, PSMB4, RAB11B, RPL18, RUVBL2, SOD1, SPP1, TCEA1, TKT, TXNL1

Column: 41598_2024_51427_MOESM2_ESM.xlsx-16_shMfn1_TMZ_Jensen_Enrichr-Unnamed_159
Caption: DMSO and shMfn1 TMZ cells, respectively, detected in three replicates per condition (Supplementary Dataset **S1**)  Supplementary Dataset S1
Genes (30): AGA, AP2M1, APEX1, CFL2, COPG1, CTNNB1, CYB5A, EIF3A, EIF3B, FKBP9, GART, GLO1, GNAI2, IFNAR2, ILF2, IPO5, MARCKS, PAFAH1B2, PLTP, PSMA2, PSMA4, PSMB5, RAB10, RAB11B, RPS3, SF3A1, SIAE, TUBB2A, TUBB4B, YKT6

Column: 41598_2024_51427_MOESM2_ESM.xlsx-16_shMfn1_TMZ_Jensen_Enrichr-Unnamed_160
Caption: DMSO and shMfn1 TMZ cells, respectively, detected in three replicates per condition (Supplementary Dataset **S1**)  Supplementary Dataset S1
Genes (29): ACLY, API5, APLP2, CTNNA1, EIF3B, EIF3L, FKBP4, GALC, GLOD4, GMPS, HDGF, HSPE1, NQO2, OAF, PAFAH1B1, PAFAH1B2, PPP1CB, PSMA1, PSMB2, PSMB6, PSMC5, RAN, RPL18, RPS27A, RPS9, RUVBL1, SF3B1, SORT1, TUBB2A

Column: 41598_2024_51427_MOESM2_ESM.xlsx-16_shMfn1_TMZ_Jensen_Enrichr-Unnamed_161
Caption: DMSO and shMfn1 TMZ cells, respectively, detected in three replicates per condition (Supplementary Dataset **S1**)  Supplementary Dataset S1
Genes (27): APEX1, ASS1, CD9, CIAPIN1, DNAJA2, FH, FLNA, FUS, GALNS, GSR, ILF3, IPO9, KPNA2, KPNB1, MDH2, MRI1, PAFAH1B1, PSMA1, PSMA2, PSMB3, PURB, SF3A1, SIAE, SNRPN, STX7, TCP1, YKT6

Column: 41598_2024_51427_MOESM2_ESM.xlsx-16_shMfn1_TMZ_Jensen_Enrichr-Unnamed_162
Caption: DMSO and shMfn1 TMZ cells, respectively, detected in three replicates per condition (Supplementary Dataset **S1**)  Supplementary Dataset S1
Genes (27): ACAT2, EEF2, FH, GLOD4, GRN, GSN, GSS, HSPA1A, KPNA3, LDLR, MAPK1, NRDC, NUCB1, NUCLEOLIN, OAF, PLIN3, PPP1R7, PPP2CA, PSMA2, RAB10, RPS7, SF3B1, SGTA, SNRPA, SOD1, TCEA1, TPM1

Column: 41598_2024_51427_MOESM2_ESM.xlsx-16_shMfn1_TMZ_Jensen_Enrichr-Unnamed_163
Caption: DMSO and shMfn1 TMZ cells, respectively, detected in three replicates per condition (Supplementary Dataset **S1**)  Supplementary Dataset S1
Genes (27): ANGPTL2, ARL3, ASAH1, CBR3, CCT8, CNPY2, COPG2, COPS4, CORO1B, CSE1L, DNAJA2, ERP29, GALC, GLB1, GRN, MDH1, NUCB1, OAF, PSMB1, PSMB7, PTGES3, PTPN11, RUVBL2, SF3A1, TCP1, TPD52, TPM4

Column: 41598_2024_51427_MOESM2_ESM.xlsx-16_shMfn1_TMZ_Jensen_Enrichr-Unnamed_164
Caption: DMSO and shMfn1 TMZ cells, respectively, detected in three replicates per condition (Supplementary Dataset **S1**)  Supplementary Dataset S1
Genes (26): AHNAK, ANGPTL2, ASAH1, ATP1B3, BAG6, CFL2, COPS3, FKBP9, FLNA, GLO1, GSN, MAP2K1, MDH2, NUCB1, P4HB, PDLIM5, PURA, RPS8, SNCA, SORBS1, STUB1, TCEA1, TCP1, TKT, TPD52L2, UBE2D3

Column: 41598_2024_51427_MOESM2_ESM.xlsx-16_shMfn1_TMZ_Jensen_Enrichr-Unnamed_165
Caption: DMSO and shMfn1 TMZ cells, respectively, detected in three replicates per condition (Supplementary Dataset **S1**)  Supplementary Dataset S1
Genes (27): AGRN, AHNAK, ANGPTL2, BCL2L13, COPG1, CTNNB1, CUL1, DLD, FKBP4, GSN, GSS, GSTP1, MDH1, NSFL1C, NUCB1, PARK7, PPP1CA, PSMB4, RPL13, RPS5, RPS7, RUVBL1, SDHA, SOD1, TKT, VIM, YKT6

Column: 41598_2024_51427_MOESM2_ESM.xlsx-16_shMfn1_TMZ_Jensen_Enrichr-Unnamed_166
Caption: DMSO and shMfn1 TMZ cells, respectively, detected in three replicates per condition (Supplementary Dataset **S1**)  Supplementary Dataset S1
Genes (24): ANGPT2, COPS6, EIF3A, FKBP1A, FLNB, GART, GSR, GSTP1, IPO7, KPNB1, LAMP2, MDH2, MRI1, P4HB, PDIA6, PSMB5, PSMC5, RAN, RPL12, STIP1, STX7, TKT, USP5, WASF2

Column: 41598_2024_51427_MOESM2_ESM.xlsx-16_shMfn1_TMZ_Jensen_Enrichr-Unnamed_167
Caption: DMSO and shMfn1 TMZ cells, respectively, detected in three replicates per condition (Supplementary Dataset **S1**)  Supplementary Dataset S1
Genes (23): ACAT2, ARCN1, ATP5MF, CCT4, COPS5, FLNC, G3BP1, GALC, GART, GSS, IPO5, KPNA4, MDH1, PAFAH1B2, PSMB2, PSMC6, RPL11, RPL12, RPS8, SNRPA, TPM1, TPT1, VIM

Column: 41598_2024_51427_MOESM2_ESM.xlsx-16_shMfn1_TMZ_Jensen_Enrichr-Unnamed_168
Caption: DMSO and shMfn1 TMZ cells, respectively, detected in three replicates per condition (Supplementary Dataset **S1**)  Supplementary Dataset S1
Genes (21): ARPC2, CNDP2, EEF1A1, ESD, GSR, HSP90B1, HSPA13, HSPA1L, KPNA2, KTN1, MAPK3, PAFAH1B1, PAFAH1B2, PSMB3, PSMC3, PSMC6, RAB5C, RPL11, RPS2, RPS6, TPT1

Column: 41598_2024_51427_MOESM2_ESM.xlsx-16_shMfn1_TMZ_Jensen_Enrichr-Unnamed_169
Caption: DMSO and shMfn1 TMZ cells, respectively, detected in three replicates per condition (Supplementary Dataset **S1**)  Supplementary Dataset S1
Genes (23): AGA, ARCN1, ARL3, ARPC3, BAG6, CNPY3, CREG1, ENG, ERAP1, FH, HSPA13, HSPA1A, KPNA3, PAFAH1B1, PLTP, PPP1CB, PROCR, PSMA7, PSMC4, PSMC5, RPSA, SNCA, VAPA

Column: 41598_2024_51427_MOESM2_ESM.xlsx-16_shMfn1_TMZ_Jensen_Enrichr-Unnamed_170
Caption: DMSO and shMfn1 TMZ cells, respectively, detected in three replicates per condition (Supplementary Dataset **S1**)  Supplementary Dataset S1
Genes (22): APEX1, BCL2L13, CD9, COPS2, DYNC1H1, EEF1A2, EFTUD2, ENG, FH, GLO1, GRN, ILF2, KTN1, LAMB1, PGD, PSMA7, PSMB1, PSMB6, PSMC6, SIAE, TPD52, TXNDC5

Column: 41598_2024_51427_MOESM2_ESM.xlsx-16_shMfn1_TMZ_Jensen_Enrichr-Unnamed_171
Caption: DMSO and shMfn1 TMZ cells, respectively, detected in three replicates per condition (Supplementary Dataset **S1**)  Supplementary Dataset S1
Genes (21): AAK1, ANGPT2, AP2S1, ASAH1, ATXN2L, CTNNB1, CUL1, FH, FKBP9, GRN, PSMB6, PSMB7, PSMC1, PSMC3, PSMC5, RPL18, RUVBL2, SOD3, STIP1, TRAPPC3, USP5
